Paper: PMC11202053
Source: Rummagene, which extracts columns of genes from supplementary tables. Genes are given as human symbols even where the study used another organism, and not in the table's order.

Column: cells-13-01030.nxml-Table_6-Cytokine_pg_mL
Genes (10): CCL3, IL7, CD274, IL15, VEGFA, CXCL10, IL6, CXCL1, CCL2, CCL4
